Paper: PMC3726451
Source: Rummagene, which extracts columns of genes from supplementary tables. Genes are given as human symbols even where the study used another organism, and not in the table's order.

Column: 2050-6511-14-36.nxml--Protein_kinase
Caption: To further elucidate the specificity of coumestrol to CK2, we tested a group of **1**  Specificity spectrum of coumestrolCK2CK1DYRK1aHER2MAP2KMETVEGFRAKT2GSK3bSRCPAK1mTORJAK2
Genes (7): JAK2 AKT2 KDR PAK1 MET SRC ERBB2
